Paper: PMC9796340
Gene lists read by software from the paper's tables and supplementary files (Rummagene). Names were converted to human gene symbols, whatever the organism studied; row order is not kept.

Column: ENE-29-3418.nxml--Dystonia_type
Caption: and gender, with the remaining paper comparing genotypic and phenotypic dystonia subgroups [31] (Tables **2**)  Genetic dystoniaDYT1DYT1/6 MCs and NMCsDYT6DYT1 MCs and NMCsDYT3DYT11 (SGCE)DYT11DYT12 (ATP1A3)DYT27
Genes (5): COL6A3 SGCE THAP1 TOR1A TAF1
